Paper: PMC6906326
Source: Rummagene, which extracts columns of genes from supplementary tables. Genes are given as human symbols even where the study used another organism, and not in the table's order.

Column: 41419_2019_2168_MOESM1_ESM.doc-0-Gene_symbol
Caption: calculated by the −ΔΔCt method. The primer sequences used are listed in Supplementary Table **S1**  Table S1
Genes (7): AMOTL2, AREG, BIRC5, CCN2, CDH1, CLDN6, RPS18
